Paper: PMC7986895
Source: Rummagene, which extracts columns of genes from supplementary tables. Genes are given as human symbols even where the study used another organism, and not in the table's order.

Column: GLIA-69-1251-s003.docx-2-Gene
Caption: important details regarding psychopathologic examination, population demographics, and main outcome variables could be retrieved (**Tables S5 and S11**)  Appendix S3. Tables  Click here for additional data file
Genes (18): ACTB, AIF1, CD68, CSF1R, CX3CR1, GAPDH, GPR34, HLA-DRA, ITGAM, ITGAX, ITGB2, OLR1, P2RY12, SDHA, TGFB1, TMEM119, TREM2, TYROBP

Column: GLIA-69-1251-s003.docx-14-Gene_name
Genes (97): ACY3, ADAM28, ADAP2, AIF1, AOAH, APBB1IP, ARHGAP25, B3GNT5, BIN2, BLNK, C3, C3AR1, CAPG, CD33, CD69, CD84, CD86, CLEC17A, CLEC7A, CLEC9A, CMKLR1, CSF1R, CSF2RA, CX3CR1, CYBB, CYTH4, CYTL1, DHRS9, DOCK2, DOCK8, FCGR3B, FGL2, FPR1, GAL3ST4, GIMAP2, GIMAP4, GPR183, GPR34, HAMP, HAVCR2, HHEX, HLA-DMB, HPGDS, IGSF6, IKZF1, IL18, INPP5D, IRF8, ITGAM, ITGAX, KCNQ1, LILRB4, LPAR5, LPAR6, LPXN, LST1, LY75, LY86, LYL1, MILR1, MPEG1, NCKAP1L, OLFML3, OLR1, P2RY12, P2RY13, PIK3R5, PLCB2, PLD4, PTAFR, RASAL3, RGS10, SAMSN1, SASH3, SELPLG, SERPINA1, SIGLEC11, SLC11A1, SLC37A2, SLC7A7, ST6GAL1, SUCNR1, SUSD3, SYK, TAL1, TBXAS1, TIPE2, TLR10, TLR2, TLR6, TLR7, TMEM106A, TMEM119, TNFRSF13C, TRAF3IP3, TREM2, WDFY4

Column: GLIA-69-1251-s003.docx-15-Unnamed_0
Genes (6): CCR2, CD274, CD38, CD44, ITGAL, SIGLEC1

Column: GLIA-69-1251-s003.docx-15-Unnamed_1
Genes (6): CCR2, CD274, CD38, CD44, ITGA4, SIGLEC1
